Paper: PMC12491235
Gene lists read by software from the paper's tables and supplementary files (Rummagene). Names were converted to human gene symbols, whatever the organism studied; row order is not kept.

Column: Table1.docx-0-Gene
Genes (75): AUNIP BIRC5 C12orf56 CARD18 CCNA2 CDC20 CDC25A CDC25C CDC6 CDCA3 CDCA5 CDCA8 CDT1 CENPA CENPM CENPW DEPDC1 DMC1 DUSP9 E2F1 E2F2 ELOVL3 EME1 EXO1 FBXO43 GNGT1 HMMR HPDL IGF2BP1 IGF2BP3 KIF15 KIF2C KIF4A KRTAP20-4 LIN28B MAGEB2 MCM10 MYBL2 NAA11 NCAPG NDC80 NEIL3 NUF2 ORC1 PCLAF PLK1 PTTG1 RAD54L RDM1 RMI2 RNF186 RRM2 RUMY1 RUMY2 RUMY3 RUMY4 SGO1 SKA1 SKA3 SMC1B SOHLH2 SPAG5 SSX1 STMN1 TBX18 TEDC2 TOP2A TRAIP TRIP13 TROAP TTK TUBA3C UBE2C UBE2S ZYG11A

Column: Table1.docx-1-Gene
Genes (214): AADACL3 ACRV1 ADAM7 AFP AIRE AKAIN1 ALX1 ANKRD7 ARMC3 ART5 ASF1B ASPM AURKB AVPR1B B3GALT2 BIRC5 BOLL C12orf56 C19orf84 C5orf58 CACNG4 CARD18 CCNA2 CD200R1L CDC25A CDC25C CDCA7 CDH9 CDKN3 CENPM CENPU CEP55 CERS1 CFAP144 CLEC2L CLIC3 CNTNAP4 CRISP2 CSAG1 CSAG3 CSH2 CSMD1 CST8 CT55 CT83 CTAG1A CTAG2 DCAF4L2 DCAF8L1 DDN DEFB126 DEPDC1B DLX6 DMRTC2 DQX1 DUSP9 E2F1 E2F7 ELOVL3 ELOVL4 ENPP6 ESCO2 FABP6 FAM133A FAM47A FBXO43 FCGBP FREM1 G6PD GABRA3 GAGE2A GALNTL5 GDF10 GFY GINS4 GLB1L3 GNGT1 GPR19 GRID2 GTSF1 HAVCR1 HELLS HMGA2 HMMR IGF2BP3 ISL2 KCNC1 KCNG3 KCNV1 KISS1R KRT25 KRT79 LBHD2 LIN28B LRRIQ1 LYPD6 MAGEA2 MAGEA2B MAGEB1 MAGEB10 MAGEC1 MAP7D2 MCHR2 MCOLN3 MDGA2 MEP1A MMD2 MMP1 MPP2 MS4A13 MYB MYBL2 MYO18B NAALADL1 NEIL3 NPFFR2 NPSR1 NPTX2 NR0B1 NT5DC2 NXPH2 OR10D3 OR2M3 OR52E4 OR52E5 OR52E6 OR52L1 OR56A3 OR56A5 OR5H6 OR8A1 OR8G5 OR9I1 ORC6 PAGE2 PANX3 PCLAF PDHA2 PGLYRP4 PIMREG PKIA PLAC1 PLBD1 PNMA3 POTEC POU2AF2 POU3F2 PRAME RBMY1E RCOR2 RDM1 RFPL4B RHEX RIBC2 RIPPLY2 RMI2 RNASEH2A RRM2 RTKN2 RUMY3 RUMY4 SALL2 SALL4 SAPCD2 SEMA3E SEPTIN14 SHCBP1 SLC1A7 SLITRK1 SMC1B SOHLH2 SPAG6 SPANXN3 SPATA31D1 SPC24 SPEM1 SSTR3 SSX1 SSX4B STEAP1B STMN1 STXBP5L TAS2R38 TCF19 TCF24 TEDC2 TET1 TEX13B TEX13C TEX13D TEX15 TFDP3 TGIF2LX TGIF2LY TLX2 TMEM179 TP53TG3 TP53TG3D TPTE TRAM1L1 TRIM71 TUBA3C TYMS UBE2S UGT1A10 UHRF1 USP29 VCX3B WDR62 XAGE1A ZNF280A ZNF711 ZNF723 ZNF730
